Paper: PMC11317394
Gene lists read by software from the paper's tables and supplementary files (Rummagene). Names were converted to human gene symbols, whatever the organism studied; row order is not kept.

Column: DataSheet_1.pdf-12-Gene_in_GO_term
Genes (9): ADM CDKN1C CDX2 CEBPA EPAS1 GCM1 IGF2 NR2F2 WNT7B
